Paper: PMC6522813
Source: Rummagene, which extracts columns of genes from supplementary tables. Genes are given as human symbols even where the study used another organism, and not in the table's order.

Column: mmr-19-06-4697.nxml--mRNA
Caption: C-C motif chemokine ligand 20, solute carrier family 1 member 1 and homeobox B5 (**Table III**)  Breast cancer-specific mRNAs in the competing endogenous RNA networkENSG00000155657ENSG00000101938ENSG00000182782ENSG00000163513ENSG00000131016ENSG00000136158ENSG00000157119ENSG00000203727ENSG00000182916ENSG00000157404ENSG00000134057ENSG00000134121ENSG00000132970ENSG00000138685ENSG00000171241ENSG00000180440ENSG00000182481ENSG00000148053ENSG00000175305ENSG00000104332ENSG00000124171ENSG00000107105ENSG00000068078ENSG00000170558ENSG00000115009ENSG00000106688ENSG000001200755
Genes (27): AKAP12, CCL20, CCNB1, CCNE2, CDH2, CHL1, CHRDL1, ELAVL2, FGF2, FGFR3, HCAR2, HOXB5, KIT, KLHL40, KPNA2, NTRK2, PARD6B, SAMD5, SERTM1, SFRP1, SHCBP1, SLC1A1, SPRY2, TCEAL7, TGFBR2, TTN, WASF3

Column: mmr-19-06-4697.nxml--Gene_ID
Genes (26): AKAP12, CCL20, CCNB1, CCNE2, CDH2, CHL1, CHRDL1, ELAVL2, FGF2, FGFR3, HCAR2, KIT, KLHL40, KPNA2, NTRK2, PARD6B, SAMD5, SERTM1, SFRP1, SHCBP1, SLC1A1, SPRY2, TCEAL7, TGFBR2, TTN, WASF3
